Gene lists read by software from the paper's tables and supplementary files (Rummagene). Names were converted to human gene symbols, whatever the organism studied; row order is not kept.

Genes (367): AAMDC ABCD4 ACO2 ACSM2B ACTB ACTG1 ACYP2 ADD1 ADSL AHI1 AK2 AKAP8L ALB ALDOA ALS2 ANAPC11 ANAPC15 ANAPC16 ANXA2 APBB1 APOA2 APOC1 APP ARL16 ARL6IP4 ARMC8 ARPC1B ARPP21 ASAH1 ASPH ATP5MG ATP5PF ATP6V0A1 ATXN2 B2M B9D1 BCAS1 BIN1 BSCL2 C2 CACNA1A CALD1 CALM2 CALM3 CAMK2B CAMK2G CAMTA1 CAPN3 CCDC107 CCNDBP1 CCNL1 CD44 CD46 CD59 CDC42 CENATAC CENPX CFB CFH CFHR2 CHCHD7 CHD4 CHMP2A CHN1 CIRBP CLIP1 CLTA CMC2 CMTM5 CNBP COA1 COL6A3 COMMD4 COPS7A COX4I1 COX6C CRELD1 CREM CRP CRYAB CSF3R CTSB CTSC CTSD CTSH CTSL CTSS CUTA DBNDD2 DCAF8 DCN DCTN1 DCXR DGUOK DMKN DPY30 DTNA DUSP13B DYNC1I2 DYNLL1 ECHDC2 EEF1A1 EEF1D EIF3E EIF3K EIF4E2 ELAVL4 ELOC ETFA EXOSC7 FAM131A FCGRT FDPS FGL1 FHL1 FHL2 FIP1L1 FN1 FTH1 FXYD1 G3BP2 G6PC3 GMFG GNAS GNPTG GPX4 GRHPR GSN GUK1 HARS1 HAX1 HCFC1R1 HDAC8 HEXA HINT1 HLA-A HLA-DMB HMGN3 HNRNPA2B1 HNRNPC HNRNPF HNRNPH1 HNRNPK HOPX HP HPS1 HPS4 HSD11B1L HSP90B1 HSPB7 HSPD1 HYI IFI27 IFTAP IL32 IP6K2 ITGB1 ITGB1BP1 ITIH4 JAML KCNC1 KIF5C KLC1 KMT2E KRTCAP2 LAMA4 LETMD1 LGI1 LHPP LRMDA LRRC23 LRRFIP2 LST1 LTAP1 LUC7L LUC7L3 LYRM2 MAP4 MAP4K4 MAPT MARK3 MASP2 MATR3 MAX MB MBP MCF2L MEF2C METTL26 MFF MLF1 MLST8 MME MORF4L2 MPV17 MRNIP MRPL43 MRPL55 MRPS22 MRPS5 MUC1 MYBPC1 MYL4 MYL6 MYT1L N4BP2L2 NACA NAMPT NAP1L1 NARF NDRG2 NDRG4 NDUFC1 NDUFS8 NDUFV1 NEB NFIC NFIX NME2 NME3 NPRL2 NRXN3 NUCLEOLIN NUP88 OCIAD1 PAM PAPOLA PAX6 PCBP2 PDE4DIP PDLIM3 PDLIM5 PDXDC1 PFDN5 PLD3 PMPCB PNISR POLD4 POLR2F POLR2I PPIA PPIG PPIL3 PPP1R1B PPP2R5C PQBP1 PRKAR1A PRKRA PRMT2 PRR13 PSMA4 PSMB5 PSMD9 PSMG2 PTOV1 RACK1 RBCK1 RBFOX2 RBM39 RBM4 RBM6 RELN RETREG1 REX1BD RHOA RNF146 RNH1 RNPS1 RPAIN RPL10 RPL13A RPL15 RPL17 RPL22 RPL27A RPL28 RPL30 RPL41 RPL8 RPLP0 RPP21 RPS15 RPS15A RPS20 RPS24 RPS27L RPS3 RPS9 SAA2 SAT2 SDR39U1 SEC11A SELENOW SEPTIN2 SEPTIN4 SERF2 SERPINA1 SERPINB6 SERPING1 SFI1 SFTPC SFXN5 SH3BGR SKA2 SMIM29 SMIM7 SNAP25 SNCA SNRNP70 SNRPA1 SNRPN SORBS2 SP100 SPG7 SPOP SPTAN1 SRGAP2 SRPK2 SRRM1 SRRM2 SRSF11 STXBP1 SUMF2 SUN1 SYP SYT1 TAF15 TAF1D TAF9 TCF25 TCF4 TECR TGIF1 TMEM205 TMEM230 TNNT1 TNNT2 TNNT3 TPD52L1 TPGS2 TPM1 TPM2 TPM3 TPM4 TRDN TRMU TSLIG1 TSPAN4 TTC1 TTN TUBA1A UBA52 UBAP2L UBE2D3 UBXN1 UPF3A UPP1 UROD VRK3 WBP1 WDR54 ZBED11 ZIC4 ZNF83 ZNG1B ZNG1E ZSWIM7
Column: 12864_2025_11919_MOESM2_ESM.xlsx-Table_S5-_5_iso_in_1_tissue-gene_id

Genes (367): AAMDC ABCD4 ACO2 ACSM2B ACTB ACTG1 ACYP2 ADD1 ADSL AHI1 AK2 AKAP8L ALB ALDOA ALS2 ANAPC11 ANAPC15 ANAPC16 ANXA2 APBB1 APOA2 APOC1 APP ARL16 ARL6IP4 ARMC8 ARPC1B ARPP21 ASAH1 ASPH ATP5MG ATP5PF ATP6V0A1 ATXN2 B2M B9D1 BCAS1 BIN1 BSCL2 C2 CACNA1A CALD1 CALM2 CALM3 CAMK2B CAMK2G CAMTA1 CAPN3 CAST CCDC107 CCNDBP1 CCNL1 CD44 CD46 CD59 CDC42 CENATAC CENPX CFB CFH CFHR2 CHCHD7 CHD4 CHMP2A CHN1 CIRBP CLIP1 CLTA CMC2 CMTM5 CNBP COA1 COL6A3 COMMD4 COPS7A COX4I1 COX6C CRELD1 CREM CRP CRYAB CSF3R CTSB CTSC CTSD CTSH CTSL CTSS CUTA DBNDD2 DCAF8 DCN DCTN1 DCXR DGUOK DMKN DPY30 DTNA DYNC1I2 DYNLL1 ECHDC2 EEF1A1 EEF1D EIF3E EIF3K EIF4E2 ELAVL4 ELOC ETFA EXOSC7 FAM131A FCGRT FDPS FGL1 FHL1 FHL2 FIP1L1 FN1 FTH1 FXYD1 G3BP2 G6PC3 GMFG GNAS GNPTG GPX4 GRHPR GSN GUK1 HARS1 HAX1 HCFC1R1 HDAC8 HEXA HINT1 HLA-A HLA-DMB HMGN3 HNRNPA2B1 HNRNPC HNRNPF HNRNPH1 HNRNPK HOPX HP HPS1 HPS4 HSD11B1L HSP90B1 HSPB7 HSPD1 HYI IFI27 IFTAP IL32 IP6K2 ITGB1 ITGB1BP1 ITIH4 JAML KCNC1 KIF5C KLC1 KMT2E KRTCAP2 LAMA4 LETMD1 LGI1 LHPP LRMDA LRRC23 LRRFIP2 LST1 LTAP1 LUC7L LUC7L3 LYRM2 MAP4 MAP4K4 MAPT MARK3 MASP2 MATR3 MAX MB MBP MCF2L MEF2C METTL26 MFF MLF1 MLST8 MME MORF4L2 MPV17 MRNIP MRPL43 MRPL55 MRPS22 MRPS5 MUC1 MYBPC1 MYL4 MYL6 MYT1L N4BP2L2 NACA NAMPT NAP1L1 NARF NDRG2 NDRG4 NDUFC1 NDUFS8 NDUFV1 NEB NFIC NFIX NME2 NME3 NPRL2 NRXN3 NUCLEOLIN NUP88 OCIAD1 PAM PAPOLA PAX6 PCBP2 PDE4DIP PDLIM3 PDLIM5 PDXDC1 PFDN5 PLD3 PMPCB PNISR POLD4 POLR2F POLR2I PPIA PPIG PPIL3 PPP1R1B PPP2R5C PQBP1 PRKAR1A PRKRA PRMT2 PRR13 PSMA4 PSMB5 PSMD9 PSMG2 PTOV1 RACK1 RBCK1 RBFOX2 RBM39 RBM4 RBM6 RELN RETREG1 REX1BD RHOA RNF146 RNH1 RNPS1 RPAIN RPL10 RPL13A RPL15 RPL17 RPL22 RPL27A RPL28 RPL30 RPL41 RPL8 RPLP0 RPP21 RPS15 RPS15A RPS20 RPS24 RPS27L RPS3 RPS9 SAA2 SAT2 SDR39U1 SEC11A SELENOW SEPTIN2 SEPTIN4 SERF2 SERPINA1 SERPINB6 SERPING1 SFI1 SFTPC SFXN5 SH3BGR SKA2 SMIM29 SMIM7 SNAP25 SNCA SNRNP70 SNRPA1 SNRPN SORBS2 SP100 SPG7 SPOP SPTAN1 SRGAP2 SRPK2 SRRM1 SRRM2 SRSF11 STXBP1 SUMF2 SUN1 SYP SYT1 TAF15 TAF1D TAF9 TCF25 TCF4 TECR TGIF1 TMEM205 TMEM230 TNNT1 TNNT2 TNNT3 TPD52L1 TPGS2 TPM1 TPM2 TPM3 TPM4 TRDN TRMU TSLIG1 TSPAN4 TTC1 TTN TUBA1A UBA52 UBAP2L UBE2D3 UBXN1 UPF3A UPP1 UROD VRK3 WBP1 WDR54 ZBED11 ZIC4 ZNF83 ZNG1B ZNG1E ZSWIM7
Column: 12864_2025_11919_MOESM2_ESM.xlsx-Table_S5-_5_iso_in_1_tissue-gene_name

Genes (13): ALB ARPP21 CACNA1A CRELD1 CSF3R DGUOK EEF1AKMT1 MAOB OAZ1 PAX6 SNCA TNNT2 TPM1
Column: 12864_2025_11919_MOESM2_ESM.xlsx-Table_S6-IsoformSwitchAnalysis-gene_name

Genes (27): ABHD14B ATOX1 C9orf85 CLDND2 DHX58 GALNTL5 GAP43 GPR55 GTPBP6 IFT38 KIF17 LYPD5 LYPD8 MYADM PTMS RCC1L RGS20 SAC3D1 SPACA9 SPOUT1 STKLD1 THEMIS2 TMOD1 TSPAN19 VPREB3 ZNF789 ZSWIM1
Column: 12864_2025_11919_MOESM2_ESM.xlsx-Table_S7-New_iso_in_one_tissue-gene_name

Genes (25): AARSD1 ANAPC16 ARL16 CUEDC2 DGUOK EEF1AKMT1 FLAD1 IFI27L1 IFT25 ING5 KIF27 MRPS18B MYL5 NIF3L1 NSMCE2 OAZ1 OAZ2 PLGRKT PSENEN SDHAF4 TMEM179B UFM1 YTHDF2 ZMAT5 ZNF749
Column: 12864_2025_11919_MOESM2_ESM.xlsx-Table_S8_-_Gini_coefficent-gene_name

Paper: PMC12679790
